Source: Rummagene, which extracts columns of genes from supplementary tables. Genes are given as human symbols even where the study used another organism, and not in the table's order.

Genes (6): TAS2R16, TAS2R19, TAS2R38, TAS2R4, TAS2R42, TAS2R50
Column: JGP_201611637.nxml--T2R_type
Caption: and disorders. The major T2Rs and their associated disorders and diseases are listed in **Table 1**  T2R-associated disorders and diseasesT2R38T2R19T2R50T2R42T2R16T2RsT2R4T2R105T2R126, T2R135, and T2R143

Paper: PMC5299619
